Gene lists read by software from the paper's tables and supplementary files (Rummagene). Names were converted to human gene symbols, whatever the organism studied; row order is not kept.

Genes (5): CDH13 DRD4 DRD5 GFOD1 SLC6A3
Column: ndt-6-551.nxml--Gene

Paper: PMC2938304
